Paper: PMC5733489
Gene lists read by software from the paper's tables and supplementary files (Rummagene). Names were converted to human gene symbols, whatever the organism studied; row order is not kept.

Column: fnins-11-00671.nxml--Gene_mutation
Genes (6): FUS GRN MAPT SOD1 TARDBP VAPB
